Paper: PMC12610239
Gene lists read by software from the paper's tables and supplementary files (Rummagene). Names were converted to human gene symbols, whatever the organism studied; row order is not kept.

Column: animals-15-03113.nxml-Table_1-Gene_Name
Genes (12): FCGR1A, GAPDH, FASLG, CASP8, BAX, CCND1, ATG3, HSPA1A, CASP3, BCL2, FAS, HSF1

Column: animals-15-03113.nxml-Table_3-Unnamed_0
Genes (6): BAX, HSF1, HSPA1A, FAS, BECN1, BECN2
